Gene lists read by software from the paper's tables and supplementary files (Rummagene). Names were converted to human gene symbols, whatever the organism studied; row order is not kept.

Genes (12): SLC35F4, BUD13, TSR3, TEAD4, GALR1, TMEM196, PLCB1, CDC42SE2, ANAPC13, KLHL25, OR2B3, STARD3NL
Column: v1.xml-Table_2-Gene

Paper: PMC8217314
